Paper: PMC9274483
Source: Rummagene, which extracts columns of genes from supplementary tables. Genes are given as human symbols even where the study used another organism, and not in the table's order.

Column: ijbsv18p3944s2.xlsx-Table_S7-Unnamed_1
Caption: Supplementary tables  Click here for additional data file
Genes (215): PLAU, NT5E, PGLS, CYB561A3, RASGRP3, NTHL1, AHCY, TMEM250, NCF2, MAPRE3, MDK, JUN, HKDC1, PODXL, AKR1B10, PBX1, PLEKHB2, ACSL3, IARS1, CD68, NCOA3, P4HA3, TESC, LAMB3, LIMD1, P4HA2, LRRC8A, SPHK1, HSPB1, VDAC1, CLDN2, GULP1, QSOX1, FBXO32, IFI27L2, SH3BGRL3, GLRX, PDE3A, PACS1, LAMC2, DUSP5, CPLX2, GPX2, SSR4, MT1X, EEPD1, LASP1, ABRACL, SERPINE1, CMTM3, PDLIM7, SELENOI, QPCT, PLEK2, DIO2, NPC2, NPY4R, SLC27A2, COL4A6, PMP22, TSPAN15, BMP4, PAPPA, ARSI, LMCD1, UACA, PDK4, CDA, ITGA5, JUNB, FAM3C, PLA2G4A, GIPC1, ARL2BP, EML4, IRS2, MBOAT2, CYP2S1, ISG15, CCDC80, CGB8, PSAP, TNS4, EPHB2, C2orf15, NLRP1, FXYD5, TGFB1I1, BTG1, SLC12A2, PLAUR, COL4A5, TGFBR1, C1S, SLCO2B1, KIF5B, DKK1, NKAIN4, MELTF, COCH, DNAJB2, CD70, COL27A1, CYBA, SLC7A5, FGA, ANGPTL4, S100A16, LDLR, DDIT4, IFFO2, GRN, ANXA8L1, CERCAM, SCD, LGALS1, MTUS1, GPRC5A, NUCKS1, CXCL5, SNRPN, SNAPC1, TCEAL3, NR2F2, OPTN, SLC4A7, TIMP2, DAPK3, YPEL5, IL11, HMOX1, DPAGT1, CYP4F3, NIPAL4, ITPK1, ANKRD52, VGLL4, GCLC, PARP3, THSD4, CA9, TMEM54, TP53I3, IGFBP6, PTHLH, MMD, AMIGO2, CDH2, ZYX, RAB31, HOMER3, PKDCC, PIM1, MED13L, C3, MTHFD2, INSIG1, OGT, NEIL3, MMP7, ILK, NOC2L, PDGFA, SUSD2, CYP4F11, CD59, IER2, COL7A1, LRRC8D, MAGED1, C5, PYCARD, COL5A1, FA2H, EPAS1, TGFBI, MT1F, RALB, BMP1, VIM, MUC5B, FADS1, MRC2, CFD, NMI, SLC1A5, PTP4A1, FASN, CLDN4, FGFR1, ADGRF4, PFN2, SZRD1, RTL8C, RTN4RL2, SPOCK1, TCEAL1, NTS, DMPK, MID1, VAV3, FGG, FGB, LOXL2, OCIAD2, MRFAP1, PTGS2, DKK3, COXFA4L3, CTDSP2, PTPN18, TP53I11, MT2A, GOLGA8A, ANKRD33B
